Source: Rummagene, which extracts columns of genes from supplementary tables. Genes are given as human symbols even where the study used another organism, and not in the table's order.

Genes (13): TNFSF10, HGF, CCL7, IL3, CCL27, IL16, LIF, IL18, CSF1, ICAM1, KITLG, CXCL1, VCAM1
Column: bjc2012328a.nxml--Unnamed_0
Caption: **Table 2**  Distribution of the 23 CAF markers at baseline (all concentrations are in pg ml−1)IL1aIL2raIL3IL12p40IL16IL18CTACKGROaHGFICAM-1IFNa2LIFMCP3MCSFXMIFXMIGbNGFSCFSCGFbSDF1aTNFbTRAILVCAM1

Paper: PMC3419967
